Paper: PMC8517435
Gene lists read by software from the paper's tables and supplementary files (Rummagene). Names were converted to human gene symbols, whatever the organism studied; row order is not kept.

Column: fimmu-12-744183.nxml--Unnamed_0
Caption: IL-6 and lower levels of TNF were associated with arthralgia lasting >3 months ( **Table 2**)  Predictors of chronic arthralgia among patients with chikungunya virus acute infection, Salvador, Brazil, 2014-2016FactorDemographics and clinical characteristicsFemale sexAgeDays of symptomsSerum chemokines and cytokinesCXCL8CCL2CXCL9CCL5CXCL10IL-1βIL-6TNFIL-12IFN-γIL-17IL-4IL-10IL-2
Genes (10): CCL2, CCL5, CXCL10, CXCL9, IL10, IL17A, IL2, IL4, IL6, TNF
